Paper: PMC13804051
Source: Rummagene, which extracts columns of genes from supplementary tables. Genes are given as human symbols even where the study used another organism, and not in the table's order.

Column: v1.xml-Table_1-Gene
Genes (20): BRWD3, CHD3, DNMT3A, EED, EZH2, GNAS, GNB1, GPC3, KMT5B, MED12, NFIX, NSD1, NUS1, PIK3CA, PTCH1, PTEN, ROR2, SHANK3, TCF20, THRA

Column: v1.xml-Table_2-Gene
Genes (8): BRWD3, CHD3, DNMT3A, EED, KMT5B, NFIX, NUS1, TCF20
